Paper: PMC12100831
Source: Rummagene, which extracts columns of genes from supplementary tables. Genes are given as human symbols even where the study used another organism, and not in the table's order.

Column: 12913_2025_12913_MOESM1_ESM.docx-13-Access
Genes (12): KRT7, KRT9, KRT3, KRT17, KRT14, KRT4, KRT1, KRT15, KRT16, KRT18, KRT5, KRT10
